Paper: PMC12373758
Source: Rummagene, which extracts columns of genes from supplementary tables. Genes are given as human symbols even where the study used another organism, and not in the table's order.

Column: 41598_2025_Article_16867.nxml--Genes
Genes (5): CEBPA, FABP4, LPL, PPARG, PPIA
